Paper: PMC3408577 (part 8 of 10)
Gene lists read by software from the paper's tables and supplementary files (Rummagene). Names were converted to human gene symbols, whatever the organism studied; row order is not kept.

Column: NIHMS382267-supplement-3.xlsx-Downregulated-Gene_Symbol_13
Caption: fold change in 5/17 (29%) of the tumors with erlotinib acquired resistance (Figure 1b, **Supplementary Table 2**)
Genes (1933): HMGCR NUB1 FUT2 HNRNPDL TMF1 CXCL10 MALL OSTM1 S100A9 ABCA5 BLNK TRIM5 ASTN2 TSPAN8 NUMB KISS1R CREB3L2 SMAD6 PRMT2IP CXCL2 CALHM6 SAMD12 IFNGR2 DCDC2 ARSB BID PCDH7 RBM39 KANSL1 BDKRB2 EPB41L5 CHI3L1 CDH1 DDIT4 ENOSF1 BAMBI INTS3 EXO1 LRPPRC P2RX4 ADARB1 GLTPD2 MAGOHB LGR4 SDC1 NIPAL2 AQP5 FBXL20 LAP3 PAG1 CHI3L2 MAN1A2 CCDC146 S100A10 XBP1 FREM1 ALMS1 SPRY4 NYNRIN PTGFRN SLCO3A1 DNAJC15 UBE2L3 GALNT2 AHDC1 CNDP2 GPR146 PPP1R3B SNX18 WLS TLE1 PLEKHA6 SIRPA SH3BGRL2 ZFAND6 SRSF6 TRPS1 C1GALT1 LINS1 CHST4 TRIM22 IL32 MUTYH TNIP3 ASPH LGSN ARSD STAU2 FIRRM EIF2AK2 KRT12 EML4 TNFRSF25 CRACR2B SLC6A20 VEGFA USP37 CAPN8 SEC24D PCSK6 PFKL ERRFI1 LRRC19 CORO2A EFS CPD PTPRH MYO5B CAMSAP3 SMCHD1 ADH6 SLC16A3 RHOB SPEF2 HOOK2 SNX5 TICAM1 ZNF75D AKR1C2 TEX9 CTTNBP2NL KPTN IFI27 NXPH4 C1orf53 ABHD11 SP100 MATCAP1 SLC38A10 SYNGR1 ADTRP MIA3 FAM8A1 HGD REEP6 KSR1 RPL31 CKAP4 CPEB4 DRAM1 CARNMT1 MARVELD2 MAGI1 ZBTB46 CNKSR3 DYRK2 MAGI3 SEMA4D FCMR BTG3 RBM8A TIPRL TMEM63A NHERF1 PHLPP1 NDRG1 STAP2 NEB RELCH PRXL2B ICA1 OGG1 LRP10 CDC42BPA TTC17 MTARC2 IDH1 SPX VASH2 EAF2 SEC63 TUSC3 RGS3 RNF213 CCL5 MEGF6 LAIR2 FAM20A RAPGEF5 RGS22 ARSJ MPP7 MICAL1 NME7 XDH S100A7 ZNF780A AP4B1 ALDH8A1 CAB39L CAPN5 VNN2 MFSD2A ENPP5 COPS8 PIK3R1 PDE4DIP BSPRY CDR2L KRT23 MUC16 EPM2AIP1 CYP3A5 CFI VPS13A TRIM31 C7orf25 BCAN P4HB BRWD1 SCAF4 SMPDL3B RMDN2 PELI1 SYNPO2 TBC1D32 STAT1 TBCK ITM2B ELMOD2 RIT1 PKIA CPE DOK4 SERPING1 ERBB2 RABIF ACSL5 A2ML1 TPST2 IDO1 EPHB1 PLXNB2 MOV10 MLLT3 SP110 EFHB SNX16 PTPRJ YIPF5 SLC2A10 FAM162A COL24A1 PPP2R3A MUC5AC GSDMC KLF5 ZNF587 MGAT4A MAB21L3 SEMA5A NEURL3 CLCA2 NEBL ATP2A3 PHF11 HECW2 TP53BP1 CISH CXCL5 IRF8 UTP14C DNAJB13 BCL6 SPNS2 CLIC5 ARHGAP44 CLDN2 WDR33 MANF C2CD4A SCCPDH PDE9A TGFB2 AGR3 SLC7A9 CIRBP SLC44A4 GYG2 DCP1B TM4SF1 UGT2B15 ADAMTS9 SOCS3 SLC39A5 USP34 PNISR SREBF1 MUC4 RNF144A SERPINA1 CASZ1 GDPD3 ASS1 LONP2 RALGPS1 WDR91 MGAT3 LGALS8 WFDC2 P4HA1 SCLY ARHGEF26 SNTB2 UGT8 CARD16 CCL20 MOB3B CYP27B1 DCPH1 C1orf21 SMAD1 UBE2L6 IFNAR1 DLG3 SLC1A1 PPP1R3E MUC13 DNM3 TRMT1L AKAP13 EPOR BPGM RAB25 BRI3BP SCN3A ALDH1A1 GLCE CPM TJP2 TFPI2 SLC23A3 PPP1R16A SLC30A1 LCN2 RGL1 PCLO PTX3 RNF128 GGT6 ICAM1 LNPK YPEL2 OXTR VPS35L MTFP1 GAB1 ZNF398 SLC30A5 TMEFF1 NRARP FHDC1 TPMT CREBZF FAM167A CTSS TPR RASGEF1A ASGR2 EEIG2 HAVCR1 LYN MAGEA3 TNFRSF14 PARP10 BATF2 ATP11A NCOA7 DGCR2 SLC67A1 REEP1 RIPK2 ST3GAL1 CASP7 TMED5 ZG16B IFI44L IFT70A SEMA6A SLC16A4 ILDR1 SPRR1A LIMCH1 RSAD2 PLAAT3 NPDC1 PLA2G4A GOLM1 RNASEL RIOX2 EPN3 PYCR2 TNFSF10 ANXA10 PLPP3 BCAS1 TNIK SETX PRR15L MIDN EIF4E3 MLKL VRK2 MXD1 RAB23 VPS36 GK MTR PPP1R14D CALML4 MSX2 INTS6 LONRF2 VGLL3 ST14 MAP1B STEAP4 KMO CLDN3 BTN3A3 CXCL8 AMOT DEGS1 TTC3 GJA1 TTYH3 RHBDD1 MAP3K8 EPPK1 HERC6 AGFG2 ZNF786 SERPINB7 TNFSF13 ATF3 CXXC5 TXNDC15 SH3RF1 PON3 ZNF503 RASSF4 PTPRS TBX15 RAP1GAP ZNF253 GRAMD1B GSTA4 KHDRBS1 DNAJB9 RERG NASP TMEM65 ALPK3 COL28A1 ACBD3 PKDCC BST2 MARCKSL1 VPS18 ENO2 TMEM45A SLC5A9 ERICH5 SIPA1L2 DDX5 CYP4B1 FOXQ1 ABCC6 NEURL1B LRRC66 USH1C NCOA1 EEIG1 IER5L ALAD GCHFR LAPTM4B EDN1 PGLYRP4 TSPAN3 MUC15 TRIM9 TMEM165 ARHGAP26 PADI2 B4GALNT3 MN1 SLC46A3 SENP6 TMCC1 CFAP44 DDAH1 ERBB3 ABHD6 ARL5B TRPM4 MTMR11 CALR GYS1 SLC6A12 BMP2 GSTM3 SHMT2 CXCL1 GGCX IFI16 DESI1 B2M HFE MCM9 FUT6 CNP ST6GALNAC5 MB ARFGEF3 ENTPD2 CX3CL1 CCDC198 THBS2 CXCL17 DYNC2I1 SPDEF PANX1 MIA2 SLC25A37 TAF9B IFITM1 TIA1 TP53 BEAN1 PPM1H PLXNA3 TOR1AIP1 PATJ SRCIN1 STN1 NECTIN2 BCL2A1 TOP1 SPRR2B ARRB1 SLC41A2 ABI3BP RBM33 CCPG1 RNF144B C1QTNF3 PBLD DUSP8 A1CF SDE2 MAP3K9 ZMYND8 SLC2A1 ABCA12 SFT2D2 DUSP10 ZNF703 NR4A2 HEATR5A TSPAN13 IL1RN TTC12 RAB3D OAZ3 F11R BICDL2 TMTC4 THNSL1 UGP2 SERPINE2 C2orf72 MEGF9 ETNK1 DENND1A ZNF571 IFIT1 LY6E ETV6 PPIC LRRC8D HLF THSD7A MCF2L PTPRK DEGS2 TMED10 MMP12 HMOX1 CRYM BAAT GUCY1B1 SPP1 YIF1A ARID5B HS3ST1 TNFRSF11A CASP4 RC3H1 DEPDC7 SOD2 C9orf57 GALNT4 MMP7 TAPT1 SPTSSA CACNB2 TSGA10 SPPL2B PKP4 MYO1B LIPH KCTD6 CEP112 XCL1 DISP1 HADH NAMPT LRP4 FERRY3 DSCC1 PLBD1 NMI TOP6BL SDCBP2 GLYATL1 FAM3D DEFB1 ABCB6 GPR180 TDRD7 SLAIN1 RGS2 ATP8B1 CA13 HOPX FGD4 ARRDC1 PTPRF GNAQ ZNF814 BCL11A SYBU HK2 TSFM QSOX1 CYB5A NPNT GALNT11 PGF PDPR AZGP1 DCAF1 ACACA PPM1B PDE5A ALDH3B2 HPS5 FBXO16 GGPS1 HOMER1 PAM SLC29A2 FOLR1 KCNQ3 TMEM254 PRICKLE2 SLC2A13 IYD ST3GAL5 BTBD8 ZNF83 RDH10 DENND1B AK7 FA2H TTC39A RB1 SPRY2 STEAP2 NUP133 IFI35 CA9 SLC6A14 VCAM1 HYAL1 RABGAP1L ZNF502 ZNF709 ZNF678 CSTB DHPS SORL1 VEPH1 CFAP96 METTL13 KDM4B DTNA TCF12 NCAPD3 SLC35A1 MPC2 FRMD3 BGLAP GPATCH2 RASA2 PLD5 SQOR IGFBP3 GGT1 SLC39A8 ZNF562 PLXND1 PTPN13 SMCO4 PER2 SCN9A SLC1A7 PDGFRL B3GNT3 ZNF467 FMO5 GORAB RDH11 MSTO1 SNAPC3 HABP2 CRP C3 KBTBD11 OAS3 CHD1L ELOVL6 ACMSD PHF20L1 PTPN22 CLEC7A INSIG1 NFKBIA MAST4 DHCR24 CERS2 RAB11FIP1 ANKRD50 GAD1 ZNF862 HLA-DMA MMAA FNTB CREB5 SRSF3 RAB15 CFAP53 AGT TGM2 LGALS2 PDK1 PIGR BCL2L15 BTN3A2 SANBR CRYBG2 SHROOM1 ZNF117 AKR1A1 NMRK1 FGF13 RNASE4 BCL3 NQO1 SFTA2 SYNGR2 SULT1C2 SRD5A3 STBD1 CEP43 SLC44A5 SH3BP2 ARAP1 PIK3R3 RNF43 NDNF PDCD6IP TLE2 VPS53 MPZL2 VLDLR PROM1 CDC42EP5 PGGHG RND1 PDE8A FGFR3 FAM171B HSPA6 GGTLC1 KDM3A TDRKH ZNF618 TGFA LONP1 CPXM1 MAGED1 PPARD ETV5 CD74 SLC18B1 MOB3A TPK1 MAP2K6 FDFT1 ARHGAP32 NRXN2 TM7SF3 EPS8L3 USP53 ARSL PIGN SLC43A2 GBP2 ADSS1 HAS3 PNKD TM2D1 ZNF292 PRDM1 N4BP2L2 SLC11A2 RASEF IL19 CMTM3 CXCL3 IER5 EFNA4 COL5A1 CARD9 PPP1R14C DCBLD1 CADPS2 TDG MED17 IL17C LACTB2 CTSC DENND2D SEC16B VSTM2L KCTD14 SLC2A3 DENND2B ABHD3 PLXNB3 L3MBTL1 GPNMB DHRS13 CXCL11 CRYBG3 HILPDA IDI1 ACOX1 RAB3IP BDH2 TMEM53 FOSL2 CHCHD3 HSH2D ARHGEF12 GDPD1 GPR37 CCT5 CFH CDK2AP2 MAP3K20 ITPR2 IL1A GRIN2D IGSF3 CA12 TMEM187 RPS6KA2 LYST COL13A1 MINAR1 KRT15 DOCK9 MKRN1 CNOT3 CTTNBP2 SRSF7 NSDHL RNASET2 SELENBP1 TMEM178A RAB31 PBRM1 PPM1K MAFF SLC19A2 PLIN2 ADGRG6 ACE2 LAT2 ZNF347 RNF24 SPAG4 GIMAP2 HDAC4 RAB27B TBC1D24 ISG20 SLC12A2 JDP2 TRIB2 BLZF1 KIT IL1B DENND4C PGCKA1 COX19 PPFIBP1 PLRG1 ZNF738 QPRT CRELD2 CYFIP2 SOX2 CMPK2 ZNF610 DRAM2 THRB DENND2A HLA-DRA NOX1 DUSP4 PPP1R1B GUCY1A1 OAS2 OPN3 SLC31A1 DIRAS2 SMPDL3A FNDC3B ZHX2 EGLN1 CLEC2B SRSF10 CADM1 KNDC1 EBI3 POC1B GLS TRIM2 ZNF189 ATP9B RRM2 PROS1 PARP12 FKBP4 CRYL1 CHPF2 CEPT1 GJB2 CSF2RA SHC2 VIPR1 TMEM135 INSR ABCA7 SGK1 EGLN3 ZNF827 SULT1E1 HDHD2 CTNNB1 SLC16A7 EMP2 KCND3 ABCC3 CLDN4 EVA1C PPFIA3 EXD3 KCNQ1 BMP8B CDK19 TRPM8 FTH1 PRSS16 SUPT7L TGFBR1 CCDC148 NDUFAF7 ATP1B1 IVNS1ABP OGDH LARP1B IFITM2 TEP1 MST1R CFB WWC1 ATP7A PBXIP1 MYO5C MPZL1 DAB2 PTCD3 NR1H4 CYP2C19 SECTM1 PREPL DPY19L3 MYLIP ANPEP CSAD ATP6V1D NAPEPLD PAEP RBM4B GPR137B EBF4 NOSTRIN CYP1B1 GBP3 IQGAP3 MYRF SUSD2 XAF1 TFF1 IFNGR1 WDR89 TM7SF2 LYPD1 ASAH1 HGSNAT KDM5A CTSE LNX1 HLA-F HEATR3 RIMKLA VWA5A SGPP2 TMEM106A THUMPD3 LLGL2 APOL6 S100A12 TINAG NDUFB2 CAPN3 CFAP43 HPGD PPP1R9A PDIA3 DNAH2 SCFD2 PUS10 KCNC4 GK3 PLLP BNIP3 ZNF704 GLRX2 TLR5 TAGAP RHBDL2 RTP4 DNAH5 TPP1 MTG1 EFEMP1 CDH17 C19orf18 DNAJB6 PTGS2 PER3 IL36G UNC13B GAS2L3 CBLB NLRC5 TRAF5 MAP3K5 GALE TLL2 RGL3 PDHA1 SCO2 PDIA6 PCGF2 CEACAM5 FASTK ALDOA TFCP2L1 C9orf72 PDZK1 RHEB FRAS1 HLA-DPA1 TMEM97 OVOL1 RASSF7 GAL3ST1 PIK3AP1 CEMIP2 ZC3H12A RAB7B FAM110C DHFR2 LPCAT1 GAS2 GART RSRP1 PHLDA2 RDH13 DNM1 CCNY TEX2 TUG1 FOS OSGIN2 LYZ CYP4V2 FARP2 SLC3A1 KDM5B CYS1 RHOBTB1 GINS3 IFIT5 FABP6 CNIH4 PDIA4 ARHGAP5 RHEX GDA SEC24A LHPP TMEM167A TP53INP2 SNTB1 ARLN HES1 GLMP UGT2B28 HIGD1A C1GALT1C1 EHD4 BCO1 B3GNT2 WDR5B TRIM11 TBC1D8 TMEM209 NECTIN4 PLOD2 ARHGAP45 SCD PRRX2 ACOX2 STC2 KMT2C KCNJ15 PPP1R3C PEX13 PABIR3 EDEM3 FXYD2 CASP1 GSAP LEPROTL1 TRIM24 SAV1 TPM1 ZNF626 SRSF1 TSPAN12 KIAA0319L PABPC1L DDR1 TRIM13 DSEL S100P TMPRSS13 MX2 GABRP UBALD2 ARMCX5 SLC40A1 ISG15 RHBDF2 C9orf40 LAD1 TMEM38B NFKBIZ ANGPTL4 ATP10B TMC6 NAIP MRS2 GPRC5C ACSL1 BPNT1 TOX3 UBA7 SCLT1 TMEM163 SLC30A7 INTS7 XPR1 NOTCH3 MYO15B DEPTOR UGCG MUC5B PKIB ATP2C2 DAB2IP KRT13 KANSL1L OMA1 PHACTR3 DNAH11 UCP2 FNBP1L TM9SF3 HLA-DPB1 PLPP1 ZFYVE28 SUCNR1 TCIM LRG1 FHOD1 TPD52 ITGB2 ADAM28 GPR157 PDXK FGB ALDH5A1 S100A8 ZNF513 EPS8L1 PCDH9 PGM3 PFKFB3 AGA COL27A1 MX1 BACH1 FBXO7 STRBP LGALS9 P2RY6 SDF2L1 STS NFE2 SPIDR AHR GJB1 SLC4A4 SERPINA6 TFRC ANKRD22 RASSF2 DNAJC10 IRF7 CXADR ADM CLEC2D SIDT1 THSD4 USP28 ZNF706 UFM1 IL7 GABBR1 LPIN2 ZFP36L2 ATP6V1C2 PRAG1 SUSD4 WDR45B ATP10A SLC44A1 FOXE1 SLC44A3 USP46 DUSP5 TRIM45 HYOU1 MUC3A MGLL ZNF177 PARD3 NHLRC3 AGR2 ST6GALNAC1 RIN2 RAB8B MPZL3 SGMS1 AHCYL2 SPRED1 SAMD9L GULP1 TMEM45B RHOC SEC62 SLC33A1 KDELR2 PRSS8 NKX2-1 C5 ACAT2 CARHSP1 GPR160 PACSIN2 ANKRD36B KRT20 IL40 NPAS2 HOOK3 DUSP6 WIPI2 SPATA6 KBTBD7 FOXP1 PI3 DOCK8 IFI30 ZNF547 GRB14 SERPINB4 HSPA12A MICAL2 ZNF692 ST8SIA4 TM4SF4 ANG SHANK2 FRY BTN3A1 TOR1B KLF8 LY96 GBP1 CTSL NCF4 CACNA1D TMEM140 FUCA1 PCMTD1 MBOAT1 KDELR3 SYT17 CD24 DIPK1B PHKB LDLR PLEKHG1 KCNJ16 RALGAPA2 MUC20 STARD10 P3H2 SCGB2A1 MYCL DUSP16 LAMP3 ZMYM2 OCLN TENT5A CP LYNX1 PGBD2 EFHC2 SAT1 CCDC50 GNE SPRY1 MUC1 CHSY1 PIWIL4 CDC14B CAPNS2 SH3PXD2B SLC22A23 SLC27A3 CDHR2 PEA15 KCNN4 PCDHGA4 TRIM10 PLEKHH1 APOL1 UBAP2L LONRF3 GRIP1 PPP2R5B SLC35A3 NALF1 AKR1C3 STOM ATP2C1 PLXNA2 ANKRD37 HLA-DQA1 TRIM14 PSMB10 AKR1B10 ACSM3 TJP3 SAA4 SND1 PIGM MACROD2 BICDL1 HLA-B TLE3 SSBP2 CD14 FADS1 SNCAIP FGG SUCLG2 GC GPR15LG DZIP3 ADGRF4 SLC35D1 MAP7D2 CATSPERB OLFM4 ATP6V0E2 CEBPD RPS6KA3 IFI6 IL37 TRA2A PPP4R3B ERP44 HELZ2 FLRT3 POLI PPHLN1 TMTC2 STX6 SLC45A3 EED HES6 EFNA1 OPLAH POGK PDLIM3 HHLA2 ALDOC CCR1 GPX8 NAPSA DRC3 NR5A2 RPGRIP1L EPHA1 CD46 TRIB3 MAP3K13 NBEA SLC6A8 HNRNPH3 SYTL2 ZFP57 MACF1 SFT2D1 ZNF22 CLIC2 DHCR7 CXCL6 SPRR1B PML CYP4F3 CEACAM1 ACSL3 PID1 TMEM37 TIMP3 DBI ZNF506 IER3 VAMP4 KIAA0040 C4BPA RBMS3 ANK3 ZNF320 MEX3D ATP7B ENTPD7 SEC14L4 STARD4 TNFSF15 RHOV PHTF1 IQCE TMPRSS4 FN1 C1orf115 SLC17A5 CLTRN CHODL CCDC15 TSPAN33 CDC42EP2 PIK3C2B IGFBP2 MMP1 PCDHB7 GAMT CYP2C18 RORC SLC37A1 MYO3B SLC34A2 CFHR2 FUT4 SLC52A3 NTN4 TMEM214 STK4 TC2N TNS1 BCAT1 ANXA4 REC8 ETV1 ERO1A SLC44A2 ZNF682 ACER3 TMEM41B CARD8 C9orf152 SP3 CARD14 SPRR3 STK3 MR1 UBTD2 SOX6 RRAGD NUFIP2 CGN DNAI4 MAN1A1 CACNB3 CTTN ZNF223 PDZK1IP1 PARM1 GPX2 RCBTB2 SCAPER IL1RAP MCTP2 TMPRSS2 SPINK1 DNAJC21 MKLN1 LBP S100A6 ARRDC3 LRRC8B STC1 PLAUR NCSTN ADGRF1 GOLGA7B CACYBP GRTP1 NFIA LPAR5 P4HTM PKHD1 TCN1 HLA-DMB MAPK10 EHF SLITRK6 AIM2 SESTD1 BMF GALNT3 IFIH1 TRIM15 FOXA1 RBL2 TMEM39A MSMO1 OAS1 FARP1 MMP15 PCSK9 LYPD6B NCALD LRRC31 BDH1 BHLHE40 TOX ATP13A4 ADRB1 TMEM64 RAB3GAP1 SLC67A2 DBT DPYSL2 TMPRSS3 MTMR12 HLA-A FUT3 EXOC6 KCP APAF1 ALOX5 S100A7A KDM7A SEC23B DNER HDHD3 SUOX MAGEA6 ZBTB20 CYP4X1 EPSTI1 GRB10 MTUS1 CLINT1 MAGED2 MMP10 ACHE HOXA13 TMEM51 GMNN HNMT STX19 PRLR GLRX G6PD APCS TRIB1 SLPI RAMP1 SLC16A10 PAPSS2 KCTD1 ROS1 TAP1 MDH1B APOH CYP2J2 GLDC STAT2 TBC1D2B ZDHHC21 ATF7IP RCAN2 IL1R1 FMNL2 PLD1 UCN SAR1B EIF2AK3 IBSP TMEM184A P4HA2 PRAP1 GTPBP2 ANXA13 MREG HSDL2 MRAP2 NCBP1 ZCCHC2 GABRB3 MAFB ITGA2 PNMA2 PLEKHS1 SLC60A1 TBC1D30 PARP14 RIGI WSB1 ADCY5 HID1 LPGAT1 PPFIBP2 ASRGL1 TFG GBA3 B3GALT5 GRHL1 KMT5B ITGB8 PECAM1 EXT1 FXYD3 UPK1B CD47 APOBEC1 PPARA C6orf141 HMGCS1 CCNE2 GDF15 FAM149A HSD17B2 RASAL2 ALDH18A1 GRAMD2B FBP1 TNC COL9A2 CASP10 PADI3 AGPAT3 CYP3A7 SERTAD4 BICD1 RPS24 GFPT1 MMP3 TET2 SERPINB3 CRABP2 PTPRD JUND PRUNE2 AICDA RNF145 STAT3 ST6GAL1 ADGRF5 HERC4 DDC CIB4 PRKACB TBC1D8B ISOC1 AP5S1 TLR3 SRSF12 USP18 C1orf198 TTC39B VGLL1 MACC1 HECTD1 POT1 HLA-G KLHDC7A GRAMD2A RAVER2 KITLG CXCL16 MYH14 THAP2 EPS15L1 FAR2 CXCL14 MKNK2 IKZF2 CLRN3 ALG2 CHIA IFNAR2 ARHGAP30 ST6GALNAC4 SERPINB13 DPP4 CFAP70 GALNT12 ZNF264 IL36RN FGF9 SLC16A14 DTL LRBA CEACAM7 TMEM170B DNAJC3 GCNT3 GOLGA8A SLC35B3 CDK12 TTC9 CLCC1 TMEM62 CLMN ZNF404 IRF9 SPINK5 PRODH ECHDC2 PLA1A PSMG4 COG2 PEX11A TMC4 VNN1 RBM6 ID2 CCL2 RSPH1 SEMA4B RIMKLB SESN1 ADGRV1 TRIM69 ZNF207 STK38L ARHGEF10L HSPA1A RNF183 LRRC1 CLDN23 RER1 SLC27A2 IFI44 SELL PPFIA4 VTCN1 ZNF200 ACOT11 LIPC SQLE SULT1B1 ZNF254 CELSR1 COL2A1 VIL1 TYMP TREM1 LRFN3 LIF TNFAIP8 SESN3 LGALS4 FANK1 PDZD8 CYP2C9 KYNU HNF1B IFITM3 SOCS1 GSTK1 PLS1 FREM2 ID1 MED18 SLC4A7 TRPC6 ZBTB21 CDK18 KCNK5 NMNAT2 RRBP1 GAREM1 IL4R TRIM38 HNRNPU SOX4 ELF3 ONECUT2 HSPH1 LUC7L2 SHFL TMEM125 TTC6 NEK7 ALPG LRP5 THADA GJB6 DOCK4 RASGRP1 TFAP2C SORBS2 FNIP2 POFUT4 PFKFB4 DNAJC12 WWP1 RNF125 PLSCR1 MYEF2 GRAMD1C GMDS TMC5 PITPNC1 NCKAP5 FGA NR1I2 CIMAP1B SNX10 NPC1L1 RBPMS TAS2R14 CCNG2 EFNA5 CSGALNACT1 BCL2L14 IGSF9 ALDOB CDH6 GPD1 IL27RA CCL28 FAM13A TRIQK LMO7 MECOM ZNF84 MARVELD3 SNX27 CLSTN1 ODF2L C1orf116 SLC8A1 CEACAM6 UNC5CL PPBP IL33

Column: NIHMS382267-supplement-3.xlsx-Downregulated-Gene_Symbol_14
Caption: fold change in 5/17 (29%) of the tumors with erlotinib acquired resistance (Figure 1b, **Supplementary Table 2**)
Genes (966): ZNF628 FAXC TRPM2 SH3PXD2B NRP2 RGS12 SFN SLC45A3 ROR1 ST3GAL5 SMAD7 PDSS1 KLF13 NABP1 CDNF UROD SLC25A32 CDKN1C FGFBP1 SECTM1 PCDHB16 KRT5 SRSF7 PHLDB2 SRI SPARC CHD1L MEF2C LIMK2 EIF3C SUCNR1 FDFT1 RHOQ GFM1 GALNT2 ANXA1 STN1 IFIH1 L3MBTL1 SLC37A2 SNX21 MAMDC2 PRKACB LUM URB2 TNFSF15 ACER3 TNNI2 SLC6A12 IGFBP2 TUBB2A COL4A5 PCDH9 CDH11 SLC25A12 SCHIP1 S100A3 NAA15 SCLT1 DDAH1 ZNF846 PCDH7 HNRNPA0 PPP1R1C GNE PXYLP1 PAG1 HABP4 MCL1 SPRY4 TTLL7 RRAD SERTAD4 FBLN1 SAMD13 PYCR3 MAGEA6 CHAC2 UBE2Q1 ETNK1 GARNL3 RGS2 PPP1R18 SLC46A3 PRSS23 EGR1 TIMP3 MARS2 PSMD9 BGN IL40 ADAMTS6 MAP3K9 TRIM11 TRIM16 CMTM7 EXTL2 C1QTNF6 FOXL1 IER5L CA13 PCDHA2 SERPINB13 ASCC3 PECAM1 TERF2 NDRG4 ZNF280B NOP2 ZBP1 KPNA5 SSH1 ITGB6 PTGER4 ARMCX1 MN1 ADRB1 MMP28 BAG3 TMEM168 FUT4 ITCH NIPSNAP3A EPHA2 ARL4C SPECC1 NDST1 GTF2H1 LOXL1 BHLHE40 IL33 RLN2 CSRP2 BLVRA FBRSL1 ACOT4 ANO4 UBLCP1 ABCA1 COL4A2 ALS2 AIM2 PPRC1 PLXNA2 TUBG1 PLAA BMP1 OSTM1 JPH1 SLC22A15 TMEM70 GLDC LOX SPRTN CEMIP IGFBP6 UBE2G1 MAFB F3 TIGD2 TNFRSF10A PTRH2 NOP16 CNTLN PLAC1 EEF1AKMT2 ANGPTL4 GPR87 TARS3 MAP1B TP63 IGFBP7 HES4 SACK1A TLE3 FHL2 AP1S3 TCF12 EPHB1 CRISPLD2 ZNF597 TMEM40 MLLT11 POGK DKK3 SNCAIP PHF14 DIPK1A RIMS3 STK17A PLLP OLFML2A RESF1 CDK5R1 C3orf52 SUV39H2 DUSP9 DDX60L HSD17B3 MFSD2A LONRF3 SACS FOSL1 TMEM64 PTPRB ZNF638 LGALSL MB21D2 MAGEA3 S100A4 HOPX SLCO1B3 PIK3R3 ALDH1A3 ASPH ID3 ANKUB1 MICAL2 COPS8 PHLDA2 ZNF562 VPS18 FBN2 CLEC7A FN1 S100A2 STRBP ITGAE PGF PRMT2IP SLF2 ALKBH8 GPX2 TSC22D1 MCM10 TUSC3 COL7A1 IL1B TUBA1A ABHD6 ZNF26 TXNDC9 LARP6 S100A6 EIF4A1 KLHDC7A EFNB2 FSCN1 ZNF641 SESN3 PHACTR3 SCML1 MAT2A COL1A1 NREP TMC8 SOX9 UST RNASE7 IL1A AMD1 CX3CL1 FERRY3 GJB6 MCOLN3 GJB5 AEN KBTBD8 LMCD1 HSPA14 RGS20 BNC2 APOBEC3G HIVEP3 MAP2K3 C7orf25 TRIM29 DPH5 SHC3 PRICKLE1 INHBA ZNF678 TSPAN2 AUNIP MTERF4 HBEGF CYCS GSDMC SH3KBP1 FAT2 SLC35F3 GLT8D2 PTPRD DCBLD1 AFAP1L2 ANKFN1 NANP BACH2 IL11 GLS IL18 LIG4 TUBB6 TUBA4A TWIST2 AVL9 SERPING1 MLKL PSMD11 THBS1 IL31RA METAP2 CNIH3 KRT6A SLC2A8 MCTP2 ZNF202 RHOBTB1 ZSCAN9 HIGD1A TRIM59 PTPN13 L1CAM KIRREL1 HMCES INPP5F CBX2 SHANK2 FARSB CPVL DSC2 SCFD2 LYPD6B C11orf24 SIX1 CMTM1 CISH FAM171A1 CYP2J2 FDXACB1 PCIF1 NECTIN3 MATR3 GJB3 AIMP2 CD44 ZNF814 OPA1 CCL5 DSC3 NANOS1 MED23 COL17A1 FOXO1 DSG3 L3MBTL3 LEMD1 ITGB5 CXCL10 ABCD3 CIBAR1 MMP3 CLXN TRIM6 HAS3 MMP7 KIAA0232 HSD17B2 EPDR1 JKAMP HSPB8 LGR6 PREP NF1 SUSD4 FGF2 NXT1 SYNGR1 UNK GRPEL1 ASPHD2 CCR1 TLL2 PAPPA ZNF655 ITPR2 CHD9 NEDD9 NRG1 SERPINB2 TENM2 CENATAC SCN3A ME1 COA7 ZBTB24 GTSF1 BMPR1B DPP8 SERPINF1 VSNL1 AQP3 TAGAP LYPD1 CEP85 NAV1 SMAD6 MT1H FHOD1 DKK1 AGPAT4 HEG1 ZNF850 TIMM8A FOS PUS1 PLAAT4 CHSY1 RASAL2 GFOD1 TFF1 PRLR SIN3A TRIM22 NRARP HK2 ZNF200 MICALL1 NFYA BEAN1 STON2 COL4A1 TNC PRG2 PLD6 KCP SLFN12 AKAP7 GAS7 STK4 ANKRD23 ARSJ MT1X ENAH SAXO6 ZNF488 PRAG1 CAV2 SLC35B4 FOXE1 SPRY1 FST DTNA RILPL2 HAUS6 RPS24 SLC27A3 ANKRD13C ARGLU1 ADAMTS9 NUAK1 JAG1 YRDC MYL9 PLAT PTHLH WNT9A CDC6 EMB ISG15 HES1 SCEL LEFTY1 SPRR1B AQP1 SNAI2 ABHD13 RRP15 MACF1 SPRY2 CLCA2 IRS1 ETV5 PER3 ADO BRD7 ERRFI1 SETX MX2 ITGA6 PDGFA PERP PDE12 POLR3G CD14 BICD1 ZBED2 AMIGO2 PROSER2 EOGT KCTD6 PPP4R4 MBNL3 SQLE IFIT5 CCND1 PKIA TPRG1 SEMA3A JADE1 NUP50 ZNF134 COA1 FAM20A RAB14 EPSTI1 TMEM237 RXYLT1 CAPNS2 TGFB2 TRIM5 GLIPR1 MX1 SHB FEM1B RPL23 COL5A1 PLK2 EMP1 BHLHE41 USP31 EGLN3 ATP6V0A2 MOCS2 B3GLCT TMTC3 UBE2D2 ACVR1C TTC6 RNF7 CFAP184 FGFR3 ZNF77 B3GALNT1 ABLIM2 FSTL3 GPNMB MAGI2 PUSL1 EIF5A2 SP110 TMEM117 PTGS1 ITPRIP VPS8 LRRFIP1 RNF34 EPB41L4A GPR180 SDCCAG8 HMGA2 EAF2 PDLIM4 NEK3 BCAR3 ALPG CCDC169 TBC1D4 HLA-DPA1 PDE7A PLXND1 MAGOHB KRT14 PAEP PDP1 CDCA4 PCDHB2 PARP12 ITGB4 LETM2 MCC FRMD6 TASOR2 SERPINE1 RUFY2 ABTB3 TEF SPRR1A RGS3 AHNAK MAML3 LPAR1 GPC6 NEURL1B SNN ENC1 LRP2BP MTG2 COL13A1 PMM2 ZNF300 KMT5B CDKN2B GASK1B TUBB3 PLCXD2 SLITRK6 LAMC2 ZFP69B BNIP2 AMOTL1 GBP6 SPIN4 KICS2 MAF CDH17 UTP15 F2R CNN3 AREG BAG5 EFS CLIC3 ARL4D TMEM167A CDC14B PRMT6 SOX7 BTBD7 GDE1 SYNCRIP TINAG CAPRIN2 HCAR1 NSMAF NAP1L1 LBH SLAIN1 TBC1D30 DDIAS RCBTB1 ZNF703 SLC22A23 IL1RAP VEGFC TNS4 TRDMT1 PPTC7 HMOX2 EGFLAM UACA SERPINB5 AIFM2 E2F7 DSCC1 ICE2 ENTPD7 HNRNPD DLG3 HEXIM1 LACC1 NUP58 CDC25A ELAVL1 TFAP2A TTN LAMA3 KIAA0930 AJUBA CYP26B1 RBMS3 KCTD15 FOXC1 USP15 ALG1 LYNX1 PRICKLE2 ADGRF4 OAS2 GPR39 CACNA1D EVC HOXA1 PLEKHH2 MTHFD2L PRKAG2 NCF2 TDG KRT16 DCAF1 MCPH1 GPR157 CA2 CRISPLD1 FEN1 KRT17 KCNJ15 TMEM68 YIF1B TGFBI IER3 ATPAF2 ARMC8 MKKS MMP12 FGF9 MMP10 PTPRR HLA-DQA1 PPP4R3B OTUB2 CCDC80 MYADM RRS1 EREG TRPC6 DVL3 MARK1 TMEM156 TP53RK SPHK1 SPANXC UBE2E3 RBMS1 MT1G ZBTB46 CXCL14 PNO1 EIF4G3 SLC47A2 TPD52L1 TMCC3 IRF8 FBXO3 ADORA2B A2ML1 FKBP7 MYO5A NLRP7 OAS3 SNX29 SLC20A1 FAM89A CSTA CORO1C SRGAP1 MED18 STX17 MELTF CTPS1 MT2A ZNF470 NFYB TAS2R14 ETV1 S100A10 ZNF239 SLC16A1 PPP6C MORC4 HOXA3 UTRN KCNK5 KRT19 TAF9B RECK LANCL1 RSAD2 HAL ARHGAP30 LONRF2 ZNF347 RIGI ATP8B2 CCDC9B KRT15 IGFL1 LRRN4 DDX5 POLR1B CAMSAP1 ID1 KBTBD6 ING3 ZNF750 ARRB1 CSRNP1 TFRC SYNM TEAD2 THBS2 CCDC88A OBSL1 SPRED1 LGALS9 ATP10A CHST3 ARHGAP29 BICD2 ANO1 CXCL11 ZNF682 CDH6 DUSP6 CALM1 FJX1 COL2A1 MFAP3L ZCCHC24 ATP2B1 VANGL2 PACRGL FHOD3 CCN1 AFG2A SIK1 GPR68 BASP1 SOX15 DCDC2 CALD1 VCAN MSX2 CASP1 EPPK1 MT1HL1 NDUFAF4 PGGHG BLCAP TRIB1 COL4A6 MSTO1 EVA1A IDS SPTLC3 MYEOV STAMBPL1 ULBP2 ZSCAN4 HRH1 LSM10 PFN2 WWTR1 LRRC8C MAGEE1 MYLK PPP2R2B TNNC1 ZNF668 SLC22A1 DNAJC15 MMP1 RPS27L FIGN FERMT1 TRIB3 GTPBP10 TOX2 ARAP3 SPRED2 GSDME KRT7 HTR2C APOL6 CMPK2 SYT8 DENND2C PHLDA1 B3GALNT2 RAP1GDS1 CRYBG2 MAMLD1 CELSR2 OTUD6B ARMCX4 TBC1D32 ZCCHC14 RASSF8 TIGAR ST8SIA1 FAM169A DST GLIS2 LTBP2 KRT13 USP46 KCNK6 SEC14L2 PMEPA1 ALPP THBD PKP2 LIF RFX7 CDKN1A SH3RF2 BCL11A FAM241A MT1F CDC42SE1 ZNF706 PIP4P2 CDK6 BCAT1 ACTN1 ENY2 ZNF503 P2RY2 RAB27B NEXN ZNF32 KLHL29 SYTL2 INPP4B NXPE3 ACOT7 DUSP7 TGFBR2 CCNJL RLIM PCSK5 GPC1 TXLNA SLC35B3 KCTD11 TOMM40L CMTM3 PIK3R1 SLC26A2 FXYD3 FOXA1 MAP2 PER2 NMT2 C4orf46 SH3TC1 SLC6A16 ZBTB26 TEX9 ZNF256 KRT6B CAVIN3 LARP4 RNF10 TUBB4B CBX5 TMPRSS3 IL7R CLTA ZNF697 CPE HSPA12A KDELR3 PLA2G4A DUSP4 CALB1 GOSR2 MGST1 CEACAM1 KCTD12 RBIS POU6F1 DDIT4 SSX2IP SLC25A33 UBASH3B
